Paper: PMC9677212
Gene lists read by software from the paper's tables and supplementary files (Rummagene). Names were converted to human gene symbols, whatever the organism studied; row order is not kept.

Column: mmc1.docx-1-B_1
Genes (5): CCL5 FGF6 IGFBP4 IL13 TPO

Column: mmc1.docx-1-C_2; mmc1.docx-1-D; mmc1.docx-1-E
Genes (5): CCL17 CCL2 IL3 LIF PIGF

Column: mmc1.docx-1-F_1; mmc1.docx-1-G
Genes (5): CCL13 CCL7 CXCL13 CXCL5 IL5

Column: mmc1.docx-1-H_1; mmc1.docx-1-I; mmc1.docx-1-J
Genes (5): CCL11 CCL22 EGF HGF IL7
